Paper: PMC8426209
Source: Rummagene, which extracts columns of genes from supplementary tables. Genes are given as human symbols even where the study used another organism, and not in the table's order.

Column: mmc2.xlsx-Sheet1-
Caption: Supplemental Data 2
Genes (760): A2M ABCF1 ACVR1C ADAM12 ADGRE1 ADM ADORA2A AKT1 ALDOA ALDOC ANGPT1 ANGPT2 ANGPTL4 ANLN APC APH1B API5 APLNR APOE APOL6 AQP9 AREG ARG1 ARG2 ARID1A ARNT2 ATF3 ATM AXIN1 AXL B2M BAD BAMBI BATF3 BAX BBC3 BBS1 BCAT1 BCL2 BCL2L1 BCL6B BID BIRC3 BIRC5 BLK BLM BMP2 BNIP3 BNIP3L BRCA1 BRCA2 BRD3 BRD4 BRIP1 BTLA C1QA C1QB C2 C5 C5AR1 C7 CASP1 CASP3 CASP8 CASP9 CBLC CCL13 CCL14 CCL18 CCL19 CCL2 CCL20 CCL21 CCL22 CCL4 CCL5 CCL7 CCL8 CCNA1 CCNB1 CCND1 CCND2 CCND3 CCNE1 CCNO CCR2 CCR4 CCR5 CD14 CD163 CD19 CD1C CD2 CD209 CD244 CD247 CD27 CD274 CD276 CD28 CD300A CD36 CD38 CD3D CD3E CD3G CD4 CD40 CD40LG CD44 CD47 CD48 CD5 CD58 CD6 CD68 CD69 CD7 CD70 CD74 CD79A CD79B CD80 CD84 CD86 CD8A CD8B CD96 CDC20 CDC25C CDH1 CDH11 CDH2 CDH5 CDK2 CDK6 CDKN1A CDKN1C CDKN2A CDKN2B CEACAM3 CEBPB CENPF CEP55 CES3 CGAS CHUK CLEC14A CLEC4E CLEC5A CLEC7A CMKLR1 CNTFR COL11A1 COL11A2 COL17A1 COL4A5 COL5A1 COL6A3 COMP COXFA4L2 CPA3 CRABP2 CSF1 CSF1R CSF2 CSF2RB CSF3 CSF3R CST2 CTAG1B CTLA4 CTNNB1 CTSS CTSW CX3CL1 CX3CR1 CXCL1 CXCL10 CXCL11 CXCL12 CXCL13 CXCL14 CXCL16 CXCL2 CXCL3 CXCL5 CXCL6 CXCL8 CXCL9 CXCR2 CXCR3 CXCR4 CXCR6 CYBB DAB2 DDB2 DEFB134 DEPTOR DIPK2B DKK1 DLL1 DLL4 DNAJC14 DNMT1 DPP4 DTX3L DTX4 DUSP1 DUSP2 DUSP5 E2F3 EDN1 EGF EGFR EGR1 EIF2AK2 EIF2B4 EIF4EBP1 EIF5AL1 ELOB ENO1 ENTPD1 EOMES EPCAM EPM2AIP1 ERBB2 ERCC3 ERO1A ESR1 EXO1 EZH2 F2RL1 FADD FAM124B FANCA FAP FAS FASLG FBP1 FCAR FCGR1A FCGR2A FCGR2B FCGRT FCN1 FCRL2 FGF13 FGF18 FGF9 FGFR1 FLNB FLT1 FOSL1 FOXP3 FPR1 FPR3 FSTL3 FUT4 FYN FZD8 FZD9 G6PD GAS1 GBP1 GBP2 GBP4 GHR GIMAP4 GIMAP6 GLI1 GLS GLUD1 GLUL GMIP GNG4 GNLY GOT1 GOT2 GPC4 GPR160 GPSM3 GUSB GZMA GZMB GZMH GZMK GZMM H2AX HAVCR2 HCK HDAC11 HDAC3 HDAC4 HDAC5 HDC HELLS HERC6 HES1 HEY1 HIF1A HK1 HK2 HLA-A HLA-B HLA-C HLA-DMA HLA-DMB HLA-DOA HLA-DOB HLA-DPA1 HLA-DPB1 HLA-DQA1 HLA-DQA2 HLA-DQB1 HLA-DRA HLA-DRB1 HLA-DRB5 HLA-E HLA-F HMGA1 HMGB1 HNF1A HRAS HSD11B1 ICAM1 ICAM2 ICAM3 ICAM5 ICOS ICOSLG ID4 IDO1 IER3 IFI16 IFI27 IFI35 IFI6 IFIH1 IFIT1 IFIT2 IFIT3 IFITM1 IFITM2 IFNA1 IFNAR1 IFNG IFNGR1 IFNGR2 IFT70A IGF2R IHH IKBKB IKBKG IL10 IL10RA IL11 IL11RA IL12RB2 IL15 IL16 IL17A IL18 IL18R1 IL1A IL1B IL1R2 IL1RN IL2 IL21R IL22RA1 IL24 IL2RA IL2RB IL2RG IL32 IL33 IL34 IL4 IL6 IL6R IL7R INHBA IRF1 IRF2 IRF3 IRF4 IRF5 IRF7 IRF8 IRF9 ISG15 ITGA1 ITGA2 ITGA4 ITGA6 ITGAE ITGAL ITGAM ITGAV ITGAX ITGB2 ITGB3 ITGB8 ITPK1 JAG1 JAG2 JAK1 JAK2 JAK3 KAT2B KDR KIF2C KIR2DL3 KIR3DL1 KIR3DL2 KIT KLRB1 KLRD1 KLRK1 KRAS LAG3 LAIR1 LAMA1 LAMB3 LAMC2 LCK LDHA LDHB LGALS9 LIF LILRA1 LILRA3 LILRA5 LILRB2 LILRB4 LOXL2 LRRC32 LTB LTBP1 LY9 LY96 LYZ MAGEA1 MAGEA12 MAGEA4 MAGEB2 MAGEC1 MAGEC2 MAML2 MAP3K12 MAP3K5 MAP3K7 MAP3K8 MAPK10 MARCO MELK MET MFGE8 MFNG MGMT MICA MICB MKI67 MLANA MLH1 MMP1 MMP7 MMP9 MMRN2 MRC1 MRE11 MRPL19 MS4A1 MS4A2 MS4A4A MS4A6A MSH2 MSH6 MTOR MX1 MXI1 MYC MYCT1 MYD88 NBN NCAM1 NCR1 NECTIN1 NECTIN2 NEIL1 NF1 NFAM1 NFATC2 NFIL3 NFKB1 NFKB2 NFKBIA NFKBIE NGFR NID2 NKG7 NLRC5 NLRP3 NOD2 NOS2 NOTCH1 NOTCH2 NRAS NRDE2 NT5E OAS1 OAS2 OAS3 OASL OAZ1 OLFML2B OLR1 OTOA P2RY13 P4HA1 P4HA2 PALMD PARP12 PARP4 PARP9 PC PCK2 PDCD1 PDCD1LG2 PDGFA PDGFB PDGFRB PDK1 PDZK1IP1 PECAM1 PF4 PFKFB3 PFKM PGPEP1 PIAS4 PIK3CA PIK3CD PIK3CG PIK3R1 PIK3R2 PIK3R5 PKM PLA1A PLA2G2A PLOD2 PMS2 PNOC POLD1 POLR2A PPARG PPARGC1B PRF1 PRKAA2 PRKACB PRKCA PRKX PRLR PROM1 PRR5 PSMB10 PSMB5 PSMB8 PSMB9 PSMC4 PTCD2 PTEN PTGER4 PTGS2 PTPN11 PTPRC PUM1 PVR PVRIG RAD50 RAD51 RAD51C RASAL1 RASGRF1 RB1 RBL2 RELA RELB RELN REN RICTOR RIPK1 RIPK2 RIPK3 RNLS ROBO4 ROCK1 ROR2 RORC RPL23 RPL7A RPS6KB1 RPTOR RRM2 RSAD2 RUNX3 S100A12 S100A8 S100A9 SAMD9 SAMSN1 SBNO2 SDHA SELE SELL SELP SERPINA1 SERPINB5 SERPINH1 SF3A1 SFRP1 SFRP4 SFXN1 SGK1 SH2D1A SHC2 SIGLEC1 SIGLEC5 SIGLEC8 SIRPA SIRPB2 SLAMF7 SLC11A1 SLC16A1 SLC1A5 SLC2A1 SLC7A5 SMAD5 SMAP1 SNAI1 SNCA SOCS1 SOX10 SOX11 SOX2 SPIB SPP1 SPRY4 SREBF1 SRP54 STAT1 STAT2 STAT3 STAT4 STC1 STING1 STK11IP SYK TAF3 TAP1 TAP2 TAPBP TAPBPL TBC1D10B TBP TBX21 TBXAS1 TCF3 TCL1A TDO2 TFRC TGFB1 TGFB2 TGFB3 TGFBR1 TGFBR2 THBD THBS1 THY1 TICAM1 TIE1 TIGIT TLK2 TLR1 TLR2 TLR3 TLR4 TLR5 TLR7 TLR8 TLR9 TMEM140 TMUB2 TNF TNFAIP3 TNFAIP6 TNFRSF10B TNFRSF10C TNFRSF10D TNFRSF11A TNFRSF11B TNFRSF14 TNFRSF17 TNFRSF18 TNFRSF1A TNFRSF1B TNFRSF25 TNFRSF4 TNFRSF8 TNFRSF9 TNFSF10 TNFSF12 TNFSF13 TNFSF13B TNFSF18 TNFSF4 TNFSF8 TNFSF9 TNKS TP53 TPI1 TPM1 TRAF1 TRAT1 TREM1 TREM2 TRIM21 TSLP TWF1 TWIST1 TWIST2 TYMP TYMS UBA7 UBB UBE2C UBE2T ULBP2 VCAM1 VCAN VEGFA VEGFB VEGFC VHL VSIR VTCN1 WDR76 WNT10A WNT11 WNT2 WNT2B WNT3A WNT4 WNT5A WNT5B WNT7B ZAP70 ZC3H12A ZEB1 ZEB2

Column: mmc3.docx-0-Unnamed_0
Caption: Supplemental Data 3
Genes (140): ABCF1 ADORA2A ANGPT2 APH1B API5 APOL6 ARNT2 ATM AXIN1 AXL B2M BAD BATF3 BBC3 BIRC3 BNIP3L BRCA2 C1QB CASP8 CASP9 CCNA1 CD14 CD163 CD1C CD247 CD48 CD70 CD8A CDH5 CEBPB CEP55 CES3 COL17A1 CSF1R CSF3R CXCL11 CXCL9 CXCR4 DDB2 DEPTOR DLL4 DTX4 EDN1 ELOB EPCAM EPM2AIP1 ERCC3 ERO1A FCRL2 FZD9 GIMAP6 GLUD1 GNLY GPC4 GZMB HIF1A HLA-DOB HLA-DPA1 HLA-DQA1 HMGA1 IDO1 IFI16 IFI35 IFNA1 IFNG IKBKB IL2 IL2RA IRF2 ISG15 ITGA2 ITGA6 ITGB8 KIT KLRD1 KLRK1 LAG3 LAIR1 LAMC2 LDHA LILRB2 MAML2 MAP3K5 MAP3K7 MAP3K8 MET MICB MLANA MSH6 MYCT1 NCAM1 NCR1 NECTIN1 NEIL1 NFKBIA NKG7 NLRP3 NRDE2 OLFML2B P4HA1 P4HA2 PARP4 PDGFA PIAS4 PIK3CA PIK3CG PRF1 PRR5 RAD50 RAD51C REN RICTOR RPL7A RPS6KB1 SERPINA1 SERPINB5 SFRP4 SLAMF7 SMAD5 SOX11 SOX2 SPRY4 STAT1 STING1 TAPBP TBC1D10B TBP TBXAS1 TCF3 TGFB3 TLR2 TLR5 TLR9 TNFRSF1A TNFRSF4 TNFSF12 TPM1 TSLP TWF1 VTCN1
